Paper: PMC3315597
Source: Rummagene, which extracts columns of genes from supplementary tables. Genes are given as human symbols even where the study used another organism, and not in the table's order.

Column: v1.xml-Table_2-Unnamed_0
Genes (6): CD40LG, CD70, TNF, TNFSF10, TNFSF14, TNFSF8
